Paper: PMC10225515
Gene lists read by software from the paper's tables and supplementary files (Rummagene). Names were converted to human gene symbols, whatever the organism studied; row order is not kept.

Column: Table_3.XLSX-Sheet1-Table_S3_Core_representative_genes_150_FPKM_identified_in_the_two_groups_of_perirenal_fat_transcriptome_samples_of_Assaf_suckling_lambs_analyzed_in_the_present_work
Caption: Click here for additional data file
Genes (586): AAMDC, ABHD11, ACAA2, ACACA, ACADS, ACADVL, ACAT1, ACIN1, ACLY, ACO2, ACP1, ACSF2, ACSL1, ACSM1, ACSS2, ACTB, ACTG1, ACTN4, ADH5, ADI1, ADIPOQ, ADIRF, AHSA1, AIFM1, AIG1, AK2, AK3, AKT2, ALAD, ALB, ALDH1A1, ALDH2, ALDOA, ANXA1, ANXA2, ANXA6, APLP2, APMAP, APP, ARF4, ARFGAP2, ARHGDIA, ARL1, ARL2, ARL6IP5, ARPC1B, ARPC5, ATF4, ATP5F1A, ATP5F1B, ATP5F1C, ATP5F1D, ATP5IF1, ATP5MC2, ATP5MC3, ATP5ME, ATP5MK, ATP5PD, ATP5PF, ATP5PO, AVPI1, B2M, BANF1, BBLN, BCAM, BCAP31, BGN, BRI3, BTG1, C1QA, C1QB, C1QC, C1R, C3, CALM2, CALR, CAPNS1, CAT, CAV1, CAV2, CAVIN1, CCDC80, CCL14, CCNG1, CCT3, CCT7, CD151, CD36, CD63, CD81, CDC37, CDKN1C, CEBPA, CEBPB, CEBPD, CFL1, CHCHD10, CHMP2A, CHMP4B, CHRDL1, CIDEA, CIDEC, CLEC3B, CLTA, CLTB, CLTC, CNBP, CNOT1, COL15A1, COL1A1, COL1A2, COL3A1, COL4A1, COL4A2, COL5A2, COL5A3, COL6A2, COX4I1, COX5A, COX6B1, COX8A, COXFA4, CRIP2, CRYAB, CST3, CSTB, CTSB, CTSC, CTSF, CTSZ, CUTA, CYB5A, CYBA, CYC1, CYCS, CYSTM1, DBI, DCN, DCTN3, DDIT4, DDOST, DDX39B, DDX5, DECR1, DERL2, DGAT2, DHRS3, DHRS7, DLD, DPT, DRAP1, DYNLT3, ECH1, ECHS1, EDF1, EEF1D, EEF1G, EEF2, EHD2, EIF1, EIF1AX, EIF3E, EIF3F, EIF3G, EIF3H, EIF3K, EIF3M, EIF4B, EIF4EBP1, EIF4G2, EIF4H, EIF5A, ELOVL6, EMC10, EMC4, EMP1, ENO1, ERH, ERP29, ESYT1, ETFA, ETFB, ETFDH, FABP4, FAM32A, FASN, FAU, FCGRT, FDFT1, FGFR1, FGFRL1, FH, FHL1, FIBP, FIS1, FKBP4, FKBP8, FOS, FSTL1, FTH1, FUS, FXYD1, G6PD, GABARAP, GADD45A, GAMT, GATD3, GDI1, GHITM, GLIPR2, GLUL, GLYAT, GNAS, GNB1, GNG11, GPAT4, GPD1, GPI, GPX1, GPX3, GPX4, GSN, GSTM3, H2AZ2, H3-3A, HACD2, HACL1, HADH, HADHA, HADHB, HAGH, HMGN3, HNRNPA1, HNRNPA2B1, HNRNPA3, HNRNPD, HNRNPH1, HNRNPH3, HNRNPK, HNRNPU, HSD17B10, HSDL2, HSP90AA1, HSP90AB1, HSP90B1, HSPA5, HSPA8, HSPA9, HSPB1, HSPE1, HTATIP2, HYPK, ID1, IDH1, IDH3B, IDH3G, IDI1, IFI6, IGFBP4, IGFBP6, IGFBP7, ISCU, ITGB1, ITM2B, ITM2C, ITPR2, JUND, KARS1, LAMB2, LAMP1, LAMTOR1, LAMTOR2, LAMTOR4, LAPTM4A, LENG8, LGALS1, LIPE, LPL, LUC7L, LUC7L3, LUM, MAP1LC3A, MAPK3, MARCKS, MCAM, MDH1, MDH2, MFAP5, MGLL, MGP, MGST1, MGST3, MICOS10, MICOS13, MORF4L1, MPC2, MPP1, MRPL37, MRPL52, MRPS6, MSRB1, MT-CO1, MT-CO3, MT-CYB, MT-ND4, MTARC2, MTCH1, MYL6, NAA20, NDRG2, NDUFA10, NDUFA11, NDUFA12, NDUFA13, NDUFA2, NDUFA6, NDUFA7, NDUFA8, NDUFA9, NDUFAB1, NDUFB10, NDUFB2, NDUFB4, NDUFB5, NDUFB6, NDUFB7, NDUFB9, NDUFC2, NDUFS2, NDUFS3, NDUFS4, NDUFS5, NDUFS6, NDUFS7, NDUFS8, NDUFV1, NDUFV2, NDUFV3, NEDD8, NFU1, NHP2, NME1, NME2, NME4, NOP53, NRP1, NUCB1, NUPR1, OAZ1, OGDH, ORMDL3, OS9, P4HB, PABPC1, PARK7, PCBP1, PCBP2, PCCB, PCK1, PCK2, PCOLCE, PCOLCE2, PDAP1, PDHB, PDIA3, PDIA6, PFDN2, PFDN5, PGAM1, PGD, PGK1, PHB2, PHPT1, PHYH, PI16, PIEZO1, PIN1, PLIN1, PNN, PNPLA2, POLR1D, POLR2E, POLR2F, POLR2L, POSTN, PPARG, PPIA, PPIB, PPP1R14B, PPP1R1B, PPP2R5A, PRDX1, PRDX2, PRDX5, PRDX6, PRKAR1A, PRXL2A, PSAP, PSENEN, PSMA3, PSMA4, PSMA7, PSMB1, PSMB3, PSMB4, PSMB7, PSMC1, PSMC3, PSMD4, PSMD8, PTGDS, PTMA, PTTG1IP, RAB11B, RAB1B, RAB2A, RAB7A, RABAC1, RABGGTB, RAC1, RACK1, RALY, RAMP2, RAN, RANBP2, RARRES2, RBM4, RBP4, REXO2, RGCC, RHOA, RHOB, RNASEK, ROMO1, RPL10, RPL11, RPL13, RPL14, RPL17, RPL18, RPL18A, RPL19, RPL22, RPL23, RPL24, RPL26, RPL27, RPL27A, RPL28, RPL29, RPL3, RPL30, RPL31, RPL32, RPL35, RPL36, RPL36AL, RPL37, RPL37A, RPL4, RPL7A, RPL8, RPL9, RPLP0, RPLP1, RPS10, RPS11, RPS16, RPS18, RPS2, RPS20, RPS21, RPS25, RPS27A, RPS27L, RPS5, RPS6, RPS8, RPS9, RPSA, RRAS, RTN3, RTRAF, S100A10, S100A4, S100B, SAMM50, SAP18, SAT1, SBDS, SCD, SCPEP1, SDF4, SDHC, SELENBP1, SELENOW, SERBP1, SERF2, SERPING1, SERPINH1, SH3BGRL3, SKP1, SLC25A1, SLC25A20, SLC25A3, SLC25A4, SLIRP, SMARCA2, SMDT1, SMG1, SMIM7, SNRPG, SNX3, SOD1, SOD2, SPAG7, SPARC, SQSTM1, SRSF6, SSR2, SSR4, ST13, STUB1, SUCLG1, SUMO1, TAF10, TAGLN2, TALDO1, TARS1, TBC1D20, TBCA, TCP1, TECR, TFPI2, THRSP, THY1, TIMM50, TIMP2, TINAGL1, TKT, TMA7, TMED3, TMED9, TMEM120A, TMEM147, TMEM14C, TMEM59, TOMM5, TOMM7, TPI1, TPRG1L, TPT1, TRIR, TSPAN31, TSPO, TST, TUBB4B, TUBB6, TXN, TXNIP, TXNL4A, UBA52, UBB, UBE2D3, UBE2N, UBL5, UBXN1, UCP2, UFC1, UQCC2, UQCR10, UQCRB, UQCRC1, UQCRC2, UQCRFS1, UQCRH, UQCRQ, VCP, VDAC2, VEGFB, VIM, WDR83OS, YPEL3, YWHAE, YWHAG, ZNHIT1
